Paper: PMC10923746
Gene lists read by software from the paper's tables and supplementary files (Rummagene). Names were converted to human gene symbols, whatever the organism studied; row order is not kept.

Column: 18_2024_Article_5131.nxml-Table_1-Process_of_fatty_acid_metabolism
Genes (7): CD36, CPT1A, FABP5, FASN, FFAR2, GPR84, SLC27A1
